Paper: PMC10687027
Source: Rummagene, which extracts columns of genes from supplementary tables. Genes are given as human symbols even where the study used another organism, and not in the table's order.

Column: 41408_2023_Article_935.nxml--Gene
Caption: univariate analysis, 8/118 genes were predictors of PFS (BUB1, MCM1, NOSTRIN, PAM, RNF115, SNCAIP, SPRR**2**)  Gene expression in 8 novel immune-network genes associate with survivalBUB1MCM6NOSTRINPAMRNF115SNCAIPSPRR2AWEE1
Genes (8): NOSTRIN MCM6 SPRR2A WEE1 RNF115 SNCAIP PAM BUB1

Column: 41408_2023_935_MOESM1_ESM.docx-3-Gene
Caption: CoMMpass IA**1**  Supplementary tables and figures
Genes (118): F2RL2 ULBP3 GTF2H5 ADISSP NOSTRIN COL4A5 INHBC PPM1E TP53RK SNX22 PDPN NOL8 PAM SENP6 SNRNP200 NR2F1 MED25 PLK2 RAB3GAP2 PPP3CC LINGO1 KCNJ2 NOL3 GTF2F2 BCL9 CCNO WEE1 TPP1 COL4A3 NDN SLC16A2 MADCAM1 CAPNS1 EIF1AD CEACAM5 PTPRD S100Z ATP6AP1 NFX1 PAK1 DCTN4 BRSK2 BIN1 CACNA1D KIF1B PMAIP1 LRP5 IL2RA SAT1 LTBP4 IFNGR1 DIS3L2 HNRNPA1 CD4 GEMIN4 MEP1A SLC37A1 PML MCM6 ERCC4 SMARCA2 ST13 DBNDD2 ATXN7L3 TEP1 NR5A1 SOX2 CLMB BUB1 SUMF2 COPS6 SERPINA10 IL17RD SNCAIP LATS1 CYP17A1 GPSM3 DCAF8 RNF115 REXO4 SPRR2A GHRH JUN MUSK IMPA1 ACTB ANKS3 MLLT6 CDK18 PLIN3 CMPK1 SYN1 CCL7 MLLT1 PPP2R5E MITF PRKG1 SCG5 RAP1GAP ANAPC1 APBB2 EFCAB6 CUEDC1 MAVS DYNC1LI1 CBX4 ADA BACH2 DOCK1 CHD3 GDI1 SEC24B NCR3 POMP RBMXL2 MAP3K6 INCA1 VSNL1
